Source: Rummagene, which extracts columns of genes from supplementary tables. Genes are given as human symbols even where the study used another organism, and not in the table's order.

Genes (18): CX3CR1, SYP, L1CAM, SOX2, MRC1, NES, CD4, MOG, CENPB, CD38, PTPRC, CD19, MBP, CD44, PECAM1, ITGAE, TCEAL1, GFAP
Column: 41467_2022_33226_MOESM4_ESM.xlsx-MassCytometryPanel-Marker
Caption: flight or CyTOF was used to detect 28 intracellular or extracellular markers (Supplementary Dataset **3**)  Supplementary Dataset 3

Paper: PMC9515187
